Paper: PMC9116716
Source: Rummagene, which extracts columns of genes from supplementary tables. Genes are given as human symbols even where the study used another organism, and not in the table's order.

Column: 13567_2022_1051_MOESM5_ESM.docx-0-Unnamed_1
Caption: down-regulated genes (Additional file 1); at 24 hpi, there were 1134 up-regulated genes and **5**  Additional file 5: Information of differentially expressed genes at 60 hpi after DTMUV infection
Genes (76): GADD45B GADD45G E2F5 RUNX1 MYLK4 GATA4 SHC3 THBS4 MAP3K5 LAMC3 CGN FGF5 ITGB2 CCNE2 CAV2 RELN PLK1 KDR IQGAP2 AMOTL2 BCAR1 PARD6A SKP2 FGF16 E2F2 NHERF1 FGF19 ITGA8 CDC20 IGF1 TNR LAMC2 VWF LAMA5 ITGAE EGF PTK2 FGF2 COL4A3 BUB1 LAMA4 MYC FGFR4 ARHGEF4 FGF9 ITGB4 POPDC1 PGF DLG2 FGF4 COL6A2 ITGB6 LPAR5 PARD6B SFN LAMA3 FGF10 COL6A6 CHRM4 JAM3 VEGFC SPP1 FGF1 PDGFRA CLDN19 CHAD PXN ZBTB17 CXCL12 BDKRB1 CAV3 FGF3 ORC1 BDKRB2 COL6A1 CDK6

Column: 13567_2022_1051_MOESM6_ESM.docx-0-Gene_symbol; 13567_2022_1051_MOESM7_ESM.docx-0-Gene_symbol
Caption: hpi, 188 DEG were mapped to 112 KEGG pathways. When comparing the 24 and 3**6**  Additional file 6: DEG involved in DTMUV invasion DEF
Genes (114): CXCL8 TNFRSF6B WNT5B GDF7 ATP6V0D2 DDIT4 IL2RG TNFSF8 WNT4 DNAJC6 TNFRSF8 SPP1 RAB7B TNFSF11 PSD2 LIF TNFSF13B NCF4 HSPA2 WNT7B CTSS IL1R2 CX3CL1 ANTXRL AMPH INHBA CBLB CARD9 INHBB COLEC11 ACVRL1 FGFR4 CAV2 STING1 ACKR4 TNFRSF9 IL13RA1 ATP6AP1 IL7R CD36 CCL20 TLR7 CYTH4 RPS6KA2 P2RX7 WNT10A BMP6 WNT9A FZD8 PLCB2 IRF5 PSTPIP1 NGF WNT6 IL18R1 IL12RB1 IL6 CD80 IL16 TUBB1 PARD6B PDGFRA CD40 TAP1 NCF1 SKP2 TNFSF10 ARAP3 TNFSF15 WNT2B TNFRSF18 ATP6V1G3 TNFSF4 IL23R CAV3 TLR4 TNFAIP3 WNT2 SLC7A5 MBL2 PARD6A IL12B THBS4 TAP2 TNFRSF19 WNT16 IL10 ITGB2 LEPR GRK7 ARFGEF1 C1R IL10RA DEPTOR CD86 CXCL12 TNFRSF13B IL17C WIPF3 IFNG IL18 IL12RB2 TNFRSF11B HSPA8 DAB2 EDAR MAPK11 MARCO TNFRSF4 BMP5 NCF2 EPN3 PML IGF1
